Source: Rummagene, which extracts columns of genes from supplementary tables. Genes are given as human symbols even where the study used another organism, and not in the table's order.

Genes (7): ATP5PF F2 F3 F5 F7 F8 F9
Column: 41598_2024_Article_73043.nxml-Table_1-P_generation

Genes (8): ATP5PF F2 F3 F5 F7 F8 F9 ID1
Column: 41598_2024_73043_MOESM1_ESM.docx-0-Unnamed_0

Paper: PMC11742031
